Paper: PMC6324177
Source: Rummagene, which extracts columns of genes from supplementary tables. Genes are given as human symbols even where the study used another organism, and not in the table's order.

Column: v1.xml-TABLE_II-Stain
Genes (6): CD4, CD8A, TIA1, NCAM1, CD5, CD7
